Paper: PMC8532906
Source: Rummagene, which extracts columns of genes from supplementary tables. Genes are given as human symbols even where the study used another organism, and not in the table's order.

Column: animals-11-02832.nxml--Treatment
Caption: (gc), and phylogenetic distance (PD) were found to be similar among all dietary treatments (**Table 10**)  Effect of different levels of aging corn on alpha (α) diversity in cecal chyme of broilersCecal Digesta 2OSSHSICHACEGCPD
Genes (5): ACE C4B MID1 GC SI
